Paper: PMC13718010
Source: Rummagene, which extracts columns of genes from supplementary tables. Genes are given as human symbols even where the study used another organism, and not in the table's order.

Column: 12885_2026_16151_MOESM1_ESM.xlsx-Table_S9-Supplementary_Table_S9_Top_100_of_coding_genes_upregulated_in_ALT_LMS_ICGC_cohort
Genes (97): BLM, CENPM, PROM1, POLQ, TUBG1, TIMELESS, RAD54L, ERCC6L, MKI67, IQGAP3, SKA3, ARHGAP11A, TEDC2, CHAF1B, CENPK, DLGAP5, PLK1, H2AC14, ESCO2, RMI2, SYT4, RASSF6, CCNE2, TOP3A, DPF1, KNTC1, MCM4, PIMREG, H3C3, WDR62, KIF18B, STMN1, SHMT1, COL19A1, MYBL2, TICRR, RUMY2, NDC80, CSRP3, E2F2, CLSPN, MYLK2, H1-5, RAD51, DEPDC1, CCNF, HAUS8, E2F8, CENPF, DIAPH3, S1PR5, CDCA5, TCF19, GTSE1, PCLAF, GMNN, H3C2, KIFC1, FBXO43, SPC24, E2F7, DBF4, WDHD1, CDC25C, ORC1, TACC3, CCNE1, NUSAP1, HELLS, H2AC13, MTFR2, DPYSL5, NCAPG2, UHRF1, CDH24, ARHGAP11B, KIF20B, PKMYT1, HJURP, CEP85, EXO1, MYO18B, DSN1, STIL, CDC25A, TYMS, CENPI, WDR76, DONSON, SKA1, GINS1, MCM5, NCAPG, LMNB1, HASPIN, ANKRD9, CKAP2L

Column: 12885_2026_16151_MOESM1_ESM.xlsx-Table_S17-Supplementary_Table_S17_Bibliographic_references_for_CINSARC_genes_involved_in_telomeres_biology_and_or_DNA_repair_processes
Genes (30): NEK2, BUB1B, AURKA, CCNA2, MAD2L1, CDC20, FOXM1, ASPM, MCM7, BIRC5, ESPL1, H2AX, CDCA8, CDK1, PBK, CENPA, BUB1, AURKB, CDC7, TRIP13, CDCA2, BORA, CDC45, TPX2, RRM2, CDC6, MCM2, KIF4A, PTTG1, FBXO5
